Source: Rummagene, which extracts columns of genes from supplementary tables. Genes are given as human symbols even where the study used another organism, and not in the table's order.

Genes (5): CDKN1A, GADD45A, GAPDH, ITGBL1, PADI4
Column: mmc1.docx-1-Gene

Paper: PMC11539298
